Gene lists read by software from the paper's tables and supplementary files (Rummagene). Names were converted to human gene symbols, whatever the organism studied; row order is not kept.

Genes (475): TMOD4, AK9, PIP5K1C, ANGPT1, VIPR2, MMP9, CRCT1, SLC9A3, EEF2K, MAVS, SHARPIN, PRAMEF17, ITGB1BP1, CSF2RA, SLC25A20, PPBP, ATP8B3, IMMP2L, SOX8, SRP68, DPEP1, REV1, GJB3, UTS2R, PDE1B, FLRT3, TNFRSF10A, UCK1, POLG, FSCN3, RAB11A, CST7, S100A7, NRP2, CPSF6, RPS3, CCR2, WDPCP, APOC1, IGFBP4, YWHAB, PLCB1, MRPL55, FGF8, METTL3, FLRT1, ABI3, SLC23A1, ADCYAP1, LRRTM3, COL1A1, TGFBR2, EXOSC3, BID, CAPN1, MBL2, RXRA, AP2M1, CELF1, NR1D1, DUSP6, TFEB, CHRNA7, COL3A1, MAP2K2, DSEL, SLC9A6, MPV17L2, HSPB1, VSIG2, ADAMTS16, SYN1, MDM2, YWHAG, FLAD1, CD40LG, GRHL3, OR4N5, LYN, MUL1, ACVR2A, ATP1B1, P2RX7, DUSP5, PDZD2, PPM1E, REPIN1, EIF3A, SEMA3F, CAPZB, NIBAN1, LGR5, EPX, B3GAT3, TPBG, RAB1A, KLHL40, PHYHIP, TWIST1, GHR, KCNJ12, PHACTR3, CR2, OR2A7, SNIP1, UBC, MYO7A, AP3D1, SCNN1G, LPCAT2, C2CD4D, OR5AL1, TNC, EREG, SCAMP2, SLC7A14, CAMK2A, SHPRH, SIRT1, CHD8, TNK2, SLC15A4, DUSP16, KCTD17, DCAF1, IMMP1L, CPNE6, MAML1, MICALL2, FGA, KCNA7, CHI3L1, IKBKB, SLC35G1, IRAK1, BMP4, SHTN1, RPS15, TMC8, SLC25A33, RNASE6, NEK3, MAN2A1, CRH, MORF4L1, PPP1R1C, NSMF, TLR4, SLC1A3, RAD9A, STEAP1, TCF12, ERC2, TADA3, RPSA, PRKCSH, PSMA4, KLHL13, ABCA2, HIF1A, CENPA, INTS6, QRFPR, VPS13A, H2BC15, PLA2G2A, TAF9B, PSAP, TREM2, AAAS, FOXE3, ANG, PRKCQ, SLC38A9, RPP14, REEP1, ATP5F1A, NPRL2, COBL, GATA5, PHB1, NSG1, GAS2L3, CLSTN2, IL17RC, TMEM59, MKKS, PLAU, ABHD6, DOCK7, CBS, USP19, ARHGAP6, GIGYF2, FCN3, NPC1, MTHFD2L, TBC1D5, CENPE, KASH5, VPS11, RPS27A, AKAP1, DCPS, GATA3, IL36G, MAP2K5, CRHR2, LPIN1, CETN1, PSMC4, FGF7, DHODH, IFITM1, DLG2, TMEM216, INSR, MEFV, PLAG1, MRPL40, IFNGR2, HMGCS2, KITLG, ELOVL4, TESC, GNAQ, DVL3, HFE, DIRAS1, GH1, SOX9, PAK3, HNRNPD, TCIRG1, RAB11FIP2, SLC30A1, WAS, VPS4B, UBE2E1, CDH2, SPHK1, ATP6V0D1, RAB4A, GNAI2, AP1B1, ARHGEF10L, CLU, MC3R, APOB, DHX30, KLRK1, MRPL3, PSMD13, THUMPD1, IL6R, TCF15, OPRM1, HERC1, CCN1, BCL7B, TFF1, CREB1, RAB29, RPS15A, CEP41, SEMA4C, SPTA1, PSMA1, MAPK9, SPIN1, CHUK, VTN, YAP1, TP73, FGF9, MAFK, VAV1, CYBA, GCGR, FRS2, CAMSAP3, GM2A, AP3S2, PARP4, CENPK, KLHL1, CLEC4D, NRBF2, NUMB, CCDC62, TRPV4, ITGA2, RPL24, PEX1, STMN1, APEX1, SGK2, OR4X2, ZGLP1, MAF, RAB40B, CNTN2, SCARB1, OXT, RNF167, CHST3, CYP26A1, CCNA2, CCR7, GORASP1, MYL12A, AXL, TRIM21, NRK, GDF2, B3GNT2, AKR1A1, PEX26, SIPA1L1, MAPK3, EDA, PLA2G3, TOMM5, RCN1, IL17F, YME1L1, RAP1GAP, MECP2, PAPSS2, RBMX, IFT20, SLC16A2, RPS8, ALDH3B2, LRRCC1, DISP3, TBC1D10B, TNXB, VWC2, DHX38, PRKCG, IL21, IL1B, EGR1, MIIP, OR2T4, BPGM, MYT1, LAMA2, DOK6, FGFR1OP2, APIP, RNF222, PTPRN2, RHOA, SRC, PIGZ, IFNG, GAPDH, EIF3F, SLC10A1, HOXA7, CCT8, CAPN3, ELL3, FOXL2, SPEN, ELMO2, SMAD4, FGB, PRKD1, EPC1, TNFRSF4, NTRK2, AVL9, TENM4, INPP5F, PLAGL1, AGPAT4, CD4, AMER2, RPS6KA5, ATF2, HAAO, LTN1, UGT1A8, ADIPOR2, LAMTOR5, P2RX1, GAP43, RALGAPA1, SMAP2, IFITM5, HRH1, SYNJ2BP, GTF3C5, MCEE, TFRC, GPD2, SNX25, FYN, DNAAF2, TBX2, NOX4, SLC7A1, SIRT6, UBE2G2, RYR2, ITLN1, IL12RB2, KDM1A, COPA, UBR2, INHBB, PDE6D, AHCTF1, RDH10, TNFRSF1B, CIB1, ARRB2, BNIP1, DNAAF4, UMOD, TAS2R9, NEFL, H4C8, DAO, EEF1A2, NOXA1, IL16, ARIH1, ST8SIA1, TSPY8, ARHGAP18, LAT, PIK3CB, NCBP1, NRP1, DRD2, MBD3L3, JPH3, EXTL3, TADA2B, IL1A, DMAC2L, CD80, NHEJ1, HAP1, RPS6, CEP192, FOXC1, ESS2, EPHA3, DVL1, PPFIA4, CYB5R1, SLC3A1, GPC3, TRPM1, RASL10A, GSX1, KCNE3, IFI27, TBX1, MAPK1, NCK1, GALNT6, CREB3, FFAR3, PSME4, SMPDL3B, LENG9, DZIP1, EP300, SON
Column: pone.0200003.s006.txt--Unnamed_349

Genes (474): CST6, RALB, EZR, SCARB1, PTHLH, STXBP3, ATG4A, RHO, DLD, MTHFD1, GH2, GFRA3, PANK3, ECT2, CER1, LRP5, ITGA2, TAB3, ACTR5, LTF, TYW5, TACR1, KDM5A, BRK1, AKAP5, PRR7, ARHGEF12, ARX, DLL1, NLGN3, PBLD, HAAO, RRP9, BAG4, POF1B, GNAS, DVL1, MGAM, ABCF1, ABI1, STAT5A, SPP2, YWHAB, CNDP2, AKT1, RPSA, RMDN3, FCER1G, GNAZ, PHACTR1, KCNAB1, TBXT, GREM1, FAS, DNM2, E2F7, HECW2, DNA2, RNF123, GPRASP3, USP25, VDAC1, ZC3H12A, HPN, SLC44A4, ENO3, FYN, TF, MRPL10, POFUT4, SLC4A7, ZNF706, CLIC4, CHST5, SCARF1, FLT4, PDK4, EREG, ANGPTL4, MSGN1, ID1, MEF2C, OTUB1, INPP5K, MICA, CREB1, BECN1, AFF4, NCR2, INS, ANXA13, STAT1, TH, YY1, RPL36A, TP53, ADAM2, GPR37, PIGW, APOA1, SUPT3H, CSF1, DUSP1, RBPJ, VCP, ANAPC2, FOXF1, TWF1, LRRC24, PROX2, NCAPG2, SLC30A3, AHNAK, KLHL7, DPYSL5, ACSM2A, ANKFY1, WDR6, CCDC22, IFNE, TLK2, IKBKG, TRIM16, UNC13D, PDPK1, TSNARE1, CRK, ADA, MYO9B, OR6B1, FGG, INSR, HTR7, CHRNA4, IL6ST, SHH, FLT1, NDUFV3, H2BC14, CD4, VAMP7, NUP188, STIM1, ENPP7, MAP1B, FAM131B, EIF1AY, FOXA1, TNFSF14, ID4, ABCD3, CTNNBIP1, DUSP22, CDC42SE1, GBA1, MYRF, BAX, GABRB2, TBX5, SYNE2, GPER1, PINK1, MRPL44, PPP3CC, CHRNA10, FAU, ATXN3, C4A, TSSK2, ARL2, CAMK2G, PSMC5, STK32B, FABP2, WNT3A, IQCF1, PUSL1, FCER1A, CRKL, KIF17, BBS7, NEUROD1, TIMP1, TNFRSF14, STON1, EGFLAM, FOXM1, NHLH2, BCL2, ESR1, CYP4F3, SLC16A9, EXOC2, ZFAND6, ARL6, DRD3, OR2T4, KIFC1, ACTA2, OR4X2, MELK, PDSS2, SNRPF, NSD1, TNRC6C, OR1J1, PROM1, SHC1, F12, DDX19A, SCG2, RHOH, LARP6, SLC9A6, TDRD5, VSX1, RPL26, PLEKHA4, NPW, RPAIN, SLC8A1, CAT, HECA, EFR3B, DST, STAT3, FRZB, SLIT2, TRIB2, NLRP2, TWF2, PKD2L2, NT5C3A, SMPD1, MVD, PTPRZ1, FBXO31, BCAT2, CPNE1, GOLGA4, PRKAG3, UHRF2, PROK2, CHD7, ASZ1, ERN1, NOS1, VTCN1, MEOX2, SUGP1, RAP2B, TPM1, PPAT, RAB5A, APH1A, FMN1, FBXL4, VSNL1, TOP1MT, P2RY12, ATP10B, ACTR3, TCF3, STS, TRPV2, EGLN1, MYO1G, STEAP4, IL17F, LAX1, OPRL1, SIN3A, DOC2B, RGPD1, PICK1, DDR1, AREG, PTK6, SLC34A2, SCX, HBEGF, NPFF, SNX18, VDAC3, PNKP, NMD3, CBX8, CFTR, MED24, SLC26A5, IL18, VAC14, CSNK1G2, ELANE, EIF2B1, IL27RA, DPYSL4, MAP3K12, GLRA3, SPRED1, SERINC4, RB1, CDC42, PDCL, SPTBN4, CCL4, CCK, TDRD9, CNGB1, CASP9, TADA2B, GM2A, KIF7, GMFB, WNT1, RP9, SYTL3, KAT5, GNPNAT1, SYK, IL12B, CACNA1E, PPP4R3A, DISC1, GCGR, PDCD6IP, ISG15, HRH1, FCN1, HIRA, SPAG1, VGF, SRC, YTHDF2, PIK3CB, NRP1, DAB2IP, TRPA1, FFAR2, ARNT, SHROOM4, VPS33B, GLIS1, ZNF350, GGA3, SLC35C1, PLP1, COL8A1, IMMP2L, VPS18, MMP28, XBP1, LAMB1, NEUROG3, SLC10A2, FEZ1, FKBP10, ACVR2B, CDK5RAP3, MTFP1, BAK1, ZEB2, ANO9, SPHK2, ZDHHC8, FLNA, PEX5L, SFTPD, CHCHD3, HNF4A, EDN2, GP9, PRKCD, FGF5, SPPL2A, TRHDE, NXF3, BSND, SLC30A2, CPS1, OPTN, WASL, XRCC3, INPPL1, GEM, SNF8, DUOX1, ZFAND5, ATP1A1, USP16, APRT, ENDOV, HDAC5, CHRM1, CATSPERD, DR1, NDN, RORB, ZNF496, ATP5F1E, HDAC2, ADAM15, LNPEP, STAU2, P4HB, DBN1, VASP, QDPR, PRODH, CCL5, PSMD10, SNRNP35, ANO3, PDHX, UBE2N, RAB8B, SIX2, STIMATE, KDM5B, GRK6, OR52E1, NLRP2B, DLG1, RBM8A, CHMP5, CCL13, CNP, AMPD3, HGF, UBE2T, SMARCA5, WEE2, OR6T1, SGSM3, GJA1, PLK3, ITGB3, PBX1, ENTPD4, STMN4, GALR2, U2AF1, LIF, NOS3, PHF14, HAND1, NLRX1, GATA3, KCNMB1, PRMT8, NR4A3, AGMO, NAA50, AGO1, KCNA2, RCC1, DAB2, PEX2, PHF23, ARPC5L, RAB1B, RAPGEF2, SQSTM1, CC2D2A, SMAD2, TBC1D20, RAP1GDS1, MAD2L2, ACTN2, KEL, MET, WFDC1, SLC9A1, SVOP
Column: pone.0200003.s006.txt--Unnamed_350

Genes (479): CAPN3, SLFN12L, SETD6, SLIT3, GPER1, TRIB1, TRIM5, TRERF1, NCK1, TUBB6, KGD4, GNB5, AP2S1, NPFFR1, DAB2IP, ADGRL3, SMAD4, SPTBN4, NEK2, SERPINE1, CTSV, LAT2, XRCC6, MAPK3, CACNA1C, RGS19, RPL13, MIA2, NLGN1, PPP2CA, ESCO2, PI4K2A, GABRA5, PLA2G4C, MYO1B, EPHA1, P2RY11, OR5H1, WNT9A, LAMTOR2, CDKN3, HTT, S100A8, UBR2, TNFSF13, IRGM, ADAM19, SLC30A3, SPTBN1, CDHR5, PVALB, HRAS, WNT6, NAGPA, PIGK, NLGN3, CSNK1E, TRIM31, BTG1, SEC62, RHOA, RASL10B, TPD52L1, ONECUT3, C5AR1, PTK2B, PYCARD, HRG, NAXE, SPIRE1, SIRT1, GPR17, METTL17, IL1B, NRP2, DMAC2L, RIPK2, KCNQ1, RASA3, SDHAF1, STIMATE, H2AC15, PRKG1, PML, MCM8, CDH1, USP4, PAQR8, COL1A1, GPR183, IDS, JTB, NEK7, BBOF1, ACACB, ARF4, SPO11, SASH3, KIF17, FASLG, PEPD, MAPDA, GPR19, RGS20, CNN3, NLGN4Y, NCOR1, MSH4, EGFR, PLA2G6, ARHGEF2, CCR3, RAE1, PINK1, ADM, OR10AD1, ROR2, CDC5L, NUDT16, OR4C46, ENTPD2, ABCB9, ESR1, FCRL5, BCR, NPTN, CDKN2D, YEATS4, MKS1, ADRB1, UBA2, GNA13, ARHGEF5, SLC17A1, VEGFA, ANAPC1, CXCL2, MTG1, EPB42, GRB2, ATP6V1B2, FUT2, SERPINA1, TRPA1, CABS1, EIF2AK2, MUTYH, CHRNA1, CBX3, MAP2K6, SLC25A2, AGBL2, HOOK2, SOD1, CCZ1, SMURF1, ATP6V1E1, RBM15, PLK3, GRK1, EGLN3, NDUFA5, RPS27L, NEK10, MYRIP, TIGAR, RPL13A, FFAR2, DIAPH2, PSMD13, BHMT2, STXBP3, ITGA2B, IL20, NEK8, PLPPR4, PDE5A, RDH10, MSR1, BBC3, RIPK1, CITED2, RAB11A, PIGF, PLPP7, PAK1, RAB21, FGF23, ITGA2, MTOR, SCN2B, ADRA2C, RPL34, HNRNPH1, WNK1, CASK, MYLK3, PSME3, BHLHA15, TPR, AMN, IL2RG, SHC1, VRK1, SMURF2, FGF12, ATM, DLX1, FGF16, STAR, PCGF2, WNT16, CFL2, CITED4, POSTN, TIAM1, NUP160, ISG20L2, GSTP1, CDO1, PAFAH1B1, TRIM6, MYO7A, WFIKKN2, OR1L3, VCL, PDYN, RPS27A, MTM1, MAP3K7, ABCG2, STX16, BID, DSG1, R3HDML, PCDHGA4, SGPL1, IRF4, SLC25A1, PPP4R2, RBPJ, COQ7, GMPPB, HSP90AB1, PTEN, CMTM4, CYP1B1, LEF1, ROBO3, STRN3, PSMB4, NEFH, SRRT, DHRS7C, KIF14, ECI2, PCLO, MT4, AFAP1L2, HDAC3, BCL11A, PLXDC1, JAK1, POLE2, JAK3, ACHE, PTPRN, IL17A, RPL23, DDX23, B3GALT1, SCGB1A1, CTNNB1, GLA, DEFA1, STK11, RASA1, BCL2L11, SCN1A, TCAF2, TOP1, TCIM, ARRB1, SLC1A7, ATP6AP2, RRM1, UBE2O, AQP3, OBSL1, MSN, MAD2L2, EFNB2, CHN2, SLF2, LRFN3, C4A, RRAGD, ZFYVE16, MRPL13, KIF13A, PRPF19, DHX58, LEP, TMED4, PEMT, GNAQ, CSNK1A1, CASS4, CD8A, CXCR4, PECAM1, PKD1L2, DPP8, ZEB2, GDF2, SLC35A2, PSMD7, C1QBP, SNRPF, GNPTG, JAG2, FFAR1, SIX1, ANXA2, EEA1, HELT, MED12, MSTN, FYN, CASP3, LCP1, MAP3K8, LRP4, OR7A17, NCOA2, AKT1, MLC1, TMBIM6, NSF, RAB40C, SLU7, RIC3, FN1, CACNA2D2, ASIC1, MAX, GLYAT, LUM, BACE2, TIMP3, SLC37A1, ATP2A2, ACR, REST, OPRPN, ADAM10, ODC1, EIF4A2, XIAP, CCNK, SIAH2, GRK5, NDUFB4, ADORA2B, SSR3, PELI1, NR2E3, NDUFC2, FOXO1, GAS6, IPO4, IL15, CSTF1, VTI1B, NGF, PLCB1, GUCY1B1, NUMBL, BAK1, LTB, CLIC4, SDCBP, TCF15, EGF, LRRK2, PCDH7, APAF1, C4BPB, ASPSCR1, SUMO1, CPAMD8, MYC, PLAU, CARTPT, MBD5, CLN3, TRRAP, PTPRJ, CDC50A, BMP7, YWHAQ, APP, MEX3D, GLUL, SPI1, WNT11, PPP2R5C, UQCC3, PSMD1, TCF7L2, SLC26A6, PLK2, EPB41L3, NR1I3, SEC22B, SIDT2, TBC1D31, OR10C1, NMU, JOSD2, HMOX1, PLAUR, XDH, SRF, ATF4, BIRC7, RPGR, EP300, SLC38A2, SOX13, DDX39B, RAP2B, NDUFC1, MACROH2A1, WNT2, BAX, HDAC2, CIITA, CLASP1, STARD9, AMHR2, RCC2, CYP4A11, HSPB6, GATB, MCU, HMGN3, AGBL1, EVC, PIK3C2B, TFRC, KATNB1, MAPKAPK2, DRAM1, CHMP2B, OR4A5, IL7, HHIP, CNOT10, RAD51B, CAPN8, MBL2, TSPYL2, BCL2L10, ZNF451, WDR19, CHRNA2, CDX4, PTPRZ1, RB1, NOS1, TCP11, COX16, NPM1, ABCD2, ENTPD8, PSMD8, RPH3A, GATA6
Column: pone.0200003.s006.txt--Unnamed_351

Genes (476): BATF, GTF2H2, RIMS2, POMT2, TPP1, EGFR, CREM, NKX2-1, H3-5, FRAS1, DST, FGF23, ATG7, PANK4, SRSF1, RAB8B, THRA, CYP24A1, SLC26A2, EIF2AK3, SLC39A13, CITED2, RYR2, LLGL1, EIF4E1B, HDAC1, SAXO6, GNRH1, ABCG5, PTGER3, CD38, MMP2, DLG5, OPA3, FSTL5, TLR4, H4C2, LSM4, SFRP4, UNC13C, ULK4, CD40LG, CDKL5, RND3, NEUROD1, ERBIN, WNT3A, CDKN1A, ANXA2, C3, MED7, ASH1L, ZNF638, MASP1, ATP7A, PACSIN1, DPT, HTRA2, PSAP, DEPTOR, SNX20, SLAMF6, TTLL11, MIEF1, MYO7A, BMF, IRX1, ITGAV, MAP2K7, SLC35A3, HECTD3, CTNS, GRIN1, FUT7, METAP1, NKAP, CD1C, WFDC10B, EOMES, TPGS1, NRP1, CACNA2D3, PTEN, SELP, IMP3, RIOK2, HNRNPD, PDGFRA, PTPRC, P2RX3, EIF3K, ZNF675, IRF8, RAB7B, MAPKAPK5, XRCC6, PRDM7, TP73, GADD45A, MAML1, FER, AMOT, PLXNB1, RBM8A, CDKL2, TEKT3, NCS1, NUP37, EIF2S2, KMT5C, ARL2, RAP1GAP, PMS2, SERPING1, POLR3D, USP44, ALS2, HBEGF, AHI1, SLC46A1, HYCC1, APOA1, RGS18, LRFN4, EPO, TIMM50, CCT7, CNOT10, DHX29, NEFL, ATXN1L, C6orf89, HNRNPC, APOBEC3C, UBE2Z, SCN7A, RAC3, CBFA2T3, HLA-DQA1, DUS2, PMEPA1, RRAGC, SPAG9, HOXA5, GTF2H3, TBC1D24, SLC8A1, VPS36, SLC12A6, RPA2, MKLN1, INPP5J, C1QTNF6, QTRT1, IFNG, SCN1B, AP3D1, LPAR2, ACMSD, YWHAH, MED6, BDNF, RPS6KA6, GPR179, SHROOM2, CASP3, ITPKB, KCNH3, SHPK, CLCN7, KCNK1, DMRT3, HSD17B8, GNAI1, S100A8, TNNT1, CTCF, ADIPOQ, SERPINB9, ISL1, MED25, NPPC, PRKCD, PIP5K1A, ATP1B4, RGS12, HDAC4, TSGA10, PRAM1, SLC22A11, PCLO, NAT8, ATP6V1B1, TOLLIP, ZRSR2, OSBPL7, SLC25A1, NDST3, ABHD2, PALLD, PTN, RIT2, SDAD1, CHRNA2, EPHB2, VEGFC, ABL2, PTGER2, P2RY12, UQCRC2, PINX1, NPY, TBC1D22A, PPP1R15B, KEAP1, HLA-DRB3, OR4D9, NCBP1, HAVCR2, TOMM40, TXN, PPP1R16B, TMEM203, DTX3, ALPK3, OR13G1, RPS6KA4, NF1, HCFC1, ZFP42, KIT, PIBF1, SLC35E3, RPL27A, DUSP5, SLCO1A2, INPP5D, PLPP1, OGDHL, RAB38, XBP1, CD5L, IL6, PTK2B, BCR, PINK1, RPL34, UBE2B, NR1I3, RPL21, LMLN, PSMF1, WNT3, SEC24B, PPARG, NUBPL, TRPC6, KRT7, GGA2, ADAM21, HFM1, PRODH, CYP1B1, DDC, LGALS1, PIGK, HNRNPA3, CXCL12, FZD2, KNG1, FGD5, SPOCK1, MAP4K5, PNMA5, STARD9, H2AB2, FMN2, BRS3, PIM1, SRPX2, VARS2, EYA4, KRT3, DOCK4, WAS, IGFBP3, RANGAP1, IL37, RIGI, GALNT4, GOLPH3, SULF2, ARRB1, ZWINT, GZF1, KDM2B, ITGA2, CD36, MORC1, RPL19, ARID1A, CELF1, ABCE1, VIM, RPS9, BMP4, ACOX2, KCNA1, DAPK2, MCC, BRK1, SYNE2, SLC39A4, OR2A4, NUP155, OR2L3, MBD1, CDC50A, LGMN, ZSWIM9, RFNG, FOXC2, PAK3, DNMT3B, NOX4, PMAIP1, MAPK1, SEMA3C, NEUROG3, HRG, IFNA2, UGT1A8, PSMB1, SOD1, SLC34A1, RARRES1, PRKCH, VAPA, TFF3, PSMD10, WASHC2C, RAD54L, SNCA, GFRA3, EPHB3, PSMD13, TGFB1I1, DAXX, MTCL1, ANAPC4, PDGFB, ABR, GATA3, ADAMTSL3, ABLIM1, CBL, TRIM34, BIRC6, SRCIN1, LDHAL6B, BIN2, PRLR, VIL1, UQCRB, HNRNPA2B1, RNF40, SDHD, ACSM3, SYCE3, LRP1, IL33, MED9, RAG1, PIK3R3, AKTIP, RAB9A, TTR, ME1, SPG11, BTG2, OXCT1, SSX2IP, AKAP6, FZD5, CAMK1, NDUFS3, GABRG2, GPSM3, SGK1, BTRC, MEGF8, SLC30A3, PLA2G6, RNF19B, UBE2G2, IFIT1, ALK, IL7R, FKBP1A, UGT1A4, FZD3, CCR5, CD28, SERPINF2, PLA1A, LRPPRC, RSPH1, CHRNA9, RNF152, ARL6, ATP5MG, SLCO4C1, WIZ, CLDN6, CNGA3, PSMA6, PHLPP1, GAN, ATG5, ANXA1, ATP13A1, TSC22D3, MTX1, ADORA2B, SLC26A6, GPR18, POR, CHRNB2, NUP188, ABCA13, SKA2, USP39, SCTR, TFAP2B, SLC39A5, SEC13, PRDX1, NEUROG1, OR5K4, HYAL1, ME2, CDK5R1, DIXDC1, PNLIPRP2, AKR1C4, WNT7A, DISC1, TBC1D3, AMHR2, RNF14, EPN3, OR5D13, REEP6, FNIP1, CHD4, IL36R, MAPK3, MAPT, KIF5A, GAR1, PROS1, ADAM17, PLCL2, RAB3B, PGLYRP3, CLIC2, NME1, DCUN1D1, KARS1, NFIC, RGS1, INCENP, CTLA4, PEX13, CCL1, KDM3B
Column: pone.0200003.s006.txt--Unnamed_352

Genes (470): BMPR1A, TBX20, LRP6, ITSN2, UBB, IAPP, WDFY3, DUSP10, MYO1E, DZIP1L, SDHC, NLK, ABL2, NLRP1, MOCS3, HIF1A, CAV3, GMCL2, AVPI1, TYSND1, DMRT3, RELN, FOSL1, DR1, LOXL2, CYP11A1, NLRP12, TGM1, ATG4A, UBE2N, SPAST, SYT6, ALOX15, WNT5B, SEMA4D, SRC, DGCR8, THBS2, TESK2, RHOA, TNFSF10, HRH2, ABT1, NOP53, TMEM175, OR56B4, PDXP, HPGD, SOX1, ABCG2, EBAG9, TAF13, RAB29, LRP8, VIM, MAPK8IP1, PROX1, RPH3AL, SLC25A18, PTF1A, RPS23, CASQ2, RPL39L, RPL31, NCS1, CSDE1, SERPING1, TMC1, GNAT3, S1PR2, RPS27A, LPCAT2, DDIT3, FBXL5, BRMS1, CNGA3, RAB4A, SLC30A9, GHRHR, CDK14, TBX5, PEX14, ESRRA, BBS2, EML2, NRCAM, KRTAP24-1, GAL, AGPAT3, FOXO1, AHCY, BCAS1, ERCC1, LRRTM3, TF, LRRC4C, NF2, PDE4C, ALDH3B2, OR13C4, VCP, ZDHHC16, APOL2, TXNDC5, AP2M1, FMOD, RAB40B, NOSTRIN, NCKIPSD, NFATC3, IARS1, JAM3, GSTM2, CXCL1, HASPIN, PDSS1, AP1S2, TPR, S100A14, SLC1A3, TGFB1, EPHA7, ATP7A, ESPL1, CDON, ADPRS, GJB1, HMGCS1, APAF1, IL1R1, UNC119, CYP3A4, ARFGEF1, UQCC1, JUP, C5AR1, ID1, CLEC4M, MAPK3, TRAF2, RIGI, LRP4, PSMB7, FGF7, DNAJA1, RGL2, SKA2, NFKBIL1, GCM2, IFRD1, NLRP3, NCBP2, AURKB, PYCR2, HSD17B14, EPHB3, RAD54B, EIF3E, CAMK2G, TMEM39A, TGFB3, AMACR, MCTP2, TUBD1, PDGFRB, FANCF, ISL2, SMARCD3, SLC25A33, RAB7A, VAMP3, LTF, EFNA5, SNX2, GCN1, OPHN1, RABAC1, MAS1, RHOB, APOE, LATS2, ERCC3, CENPT, ATP4B, LY96, MERTK, MDM4, EIF6, OR2Y1, ADORA2B, ITGA8, MYBPC1, PACS1, PSEN2, NCK1, TIMP2, UBA52, FTH1, AZGP1, KCNIP3, ATP1A2, PHOSPHO1, CEBPB, CC2D1A, CYP19A1, OXSR1, PIK3R2, NINJ1, ATP5PO, WNT9A, PTPN6, COL2A1, EIF4G3, LFNG, GCNT2, PMS2, ARTN, ACTN4, CHGA, SORBS2, RPL22, KCNK16, IDH2, H2BC9, VILL, SNCG, CNOT4, SMPDL3A, GNL3, SRPX, ACP5, WNT5A, SALL1, MDFI, LTA4H, WFDC2, AKAP1, DYNC2H1, LSM4, NAPA, CYP1A2, SLBP, SPRY2, H2AZ1, PRF1, PBLD, STAT5B, OPRL1, RRS1, MAGEA3, CD40, PHF8, RNF128, CRH, PLA2G1B, CACNA1I, DPYSL3, ICAM1, PAFAH1B1, BCL10, AACS, SNX3, BATF, UBE2J1, DNMT3B, NRN1L, CAMKK1, LRP2, DTX3L, SLC16A3, SGCE, ATP1A3, OR13G1, KIAA0319, PTPN11, HAND2, NOX4, CDK2, ANGPT1, TAPBP, ISLR2, ADAMTS8, CHST8, CNN3, UMOD, IL18, SCARB1, SFRP1, PTK2B, PANK1, PDGFB, RBM8A, SCGB1A1, FHOD3, OBSCN, TFAP2A, RBM25, FGF1, AVIL, MEGF11, C5, SEMA3C, UGT1A5, BECN1, PSEN1, KIDINS220, CCDC22, LACRT, ESS2, TEX12, OR51M1, SIRT2, SLC6A17, RPL7, WNT7A, KLC2, CENPP, ADGRV1, IFNK, SPINK13, RRAGB, EDN1, GHRL, TREM2, PLB1, PSD3, E4F1, IFT74, PPM1E, RPL21, KCNMB3, RAPGEF3, RAB34, CCL21, MON1A, PTK2, PSME4, BLOC1S5, PDGFRA, GATA3, NOS2, RICTOR, VPS13C, ATP1B1, SYNM, SLC39A7, SNRPN, SYT1, PPP3CB, MOB1B, BARHL1, HCAR2, RFX7, HOXB1, OTULIN, ZMYM6, OSM, CCL3, CALCA, TNFSF14, BEND6, ZP3, SPARC, FGF8, FASN, CUL5, TET2, SLC32A1, NGFR, ADPRH, NCOA1, NASP, INO80C, CCNC, CYP2S1, FSCB, CDC73, UBE2C, DCTN5, CCND1, SREBF1, CNTFR, NR1D2, PPP1R14B, CPB2, IFNG, TSEN15, FLCN, TPCN1, PDGFC, OR5AL1, TRAPPC4, BLK, CAB39, PTPRD, SP3, WIPF2, ERP44, THY1, SRD5A2, EML1, RNF111, RINL, RAN, PPA2, STBD1, MDH1, CAPN13, PSMB8, MRPL37, ARHGAP31, HSPA1B, PRKCI, REEP1, TP73, OR2Z1, VCAN, F10, NPY2R, COX8A, DLG2, CXCR2, TPRG1L, TWIST1, WTAP, RNF144B, ELANE, MCM3, CDKN1B, PRELID3B, PLAUR, KLF7, ABLIM1, SCP2, NKX2-2, CAMK1D, SPTB, MEF2C, TSPY10, ATP2A2, GABRA1, MED18, ADCY6, WNT1, FRZB, ANXA5, HMGB2, PIK3CB, SPINK5, UCP2, LAMA5, REM2, ALKBH5, MAPK1, DNLZ, SYK, SLC35A5, CHMP3, NCF1, KIT, ACKR1, NMNAT1, CAPZA2, SH2D2A, PARP11, ZFP36L1, DEFA4, ERCC6L, H3-4, HTR1A
Column: pone.0200003.s006.txt--Unnamed_353

Genes (475): CA7, SLA2, AP2B1, KCNE1, ADRA1A, ATF5, PIAS1, TBXA2R, CPT2, SMPD1, FJX1, MYH10, GIT1, PLA2G4E, SORBS3, RBSN, REEP6, KAT2A, DEPDC1B, GPA33, ANXA1, CCR7, EHMT2, BMP6, ASCL4, CDK1, APPL1, NT5C3B, SERPINE2, A2M, ACSF3, TESC, RPRD1B, P2RX7, WNT5A, CALCB, DYNAP, KIF11, NBN, GRIA1, PFN1, MYO5A, CLPTM1, EPHB1, USP2, RAC1, RIC8A, POU5F1, SNX16, RRP1, PRPS1L1, ADAM10, NFYB, MRPL50, PKP2, NGDN, S100A10, PKHD1, USP39, RAN, BMPR1A, OR10H5, PPP6R1, AIFM1, HOXC11, GNRH1, KRTAP5-4, TAF3, NET1, SRSF2, CAMK2A, CWC22, SUB1, INTS9, P2RX5, ZFYVE21, RIPK2, ADAR, RPS6KA2, UBE2Q1, EPB41L5, CNTF, HSD17B6, MRPL44, WNT7A, DCTN2, PRKCE, NDUFS7, RUVBL1, PLA2G1B, SCN2A, ELP1, MBP, RAD50, EDN2, IFT25, EDEM1, STAT5A, GRHL2, DNM1L, ABCC4, EIF2A, CRBN, MRE11, PRSS1, C2CD4A, DNAJC6, PSMF1, ATP6V0E1, CALR, SPAG5, KCNH2, COL1A1, DNAJA3, LDHA, WASF2, PAPSS1, TALDO1, ATP13A2, JAG1, CELF5, UHMK1, ASPM, NEGR1, PPP2R5B, RELN, MIXL1, LAMTOR1, SYTL1, HLA-DRB5, MED20, MTR, OR52K1, TANC1, ATP1B3, PKN1, PGAM4, NKX2-1, OTUD7B, RDH10, TLR7, RPL15, PCDH12, GNG13, PIK3R1, SLX4, SETD1B, KRT18, NRG3, DSG1, FOSB, TGFB2, ATP8B4, SH3RF1, NUP62, FCGR1A, FN1, FOXJ1, C5, SREBF2, S100A9, OR2B8, XBP1, PTN, SGSH, NR0B2, ABCC2, IL26, SORD, ASIC2, ENDOU, TRDN, AHI1, STXBP3, GOT1, CKMT1A, SLC25A37, PIRT, NRP2, USP25, RAP1B, TP73, SMC3, ARHGEF10, SNX5, PSMD7, STX1A, NT5C1B, VDAC2, LRRC4, DHRS11, PPP2R1A, ATP6V1D, ADHFE1, AQP1, BTC, CD47, MTCL1, FNTA, RPS16, OR4E1, TYRO3, VPS28, STARD8, EIF5, COX5B, ADAMTS1, NOS1, FOXP3, SEH1L, OR6S1, PLXNA3, TBK1, SOX14, ASB2, OPRM1, NAXD, SMARCC1, DCLRE1C, RGS3, BCAN, SMAD1, RPGR, GORASP1, LGALS9, EPCAM, CBLC, CHRNA4, MTA3, CACNA1H, LINGO2, PLA2G5, SYVN1, PAN3, FGR, BID, H3C15, MAPT, ADRA2A, CRYGB, STAB1, PLS1, CAMSAP2, PRKAR1A, CTLA4, PDZK1, TMEM102, ERBIN, FBXO45, MTOR, WBP11, CENPT, CHRNA10, ARPP19, IMPDH1, NTN3, SLC31A2, USP46, MICB, SOS1, SHANK3, CALB1, MCM9, KIF20A, C2, MAP2K7, FABP1, MAP3K3, HLA-DRB1, TRIM9, ALPK1, SFPQ, TAF12, RPL29, HLTF, THEM5, KLHL2, MAPRE1, NUP107, ESR1, INSR, BIRC3, BBS4, MED1, SFXN5, PRKRIP1, TRERF1, SRF, CDKN2A, PKD2, PLN, PLXNB1, ADCY3, RAP1GDS1, SLC25A4, SUN1, TOPORS, GNGT1, DPPA4, GPR26, CD36, CDK5RAP3, NCKAP5L, NKX2-5, TCP1, ASPH, PUS10, SELENON, ADCY1, ATG4D, PTTG2, SELL, PTPN14, SUZ12, IRX3, PTPN11, WIPF2, ST14, UCN2, FLOT1, EXOC4, AHR, ABHD2, IMMP2L, TULP3, NIPAL4, INS, CAPN3, H3-3B, INTS3, INPPL1, PSMD5, IL17F, CSPP1, OGN, TRIP13, PSMD10, PTPN2, CD80, ARL2, CLCN7, HTR2A, PKDREJ, KDM5B, LRP5, GDF7, KL, CCL14, CHMP2B, ANP32A, PRKCA, SLC1A2, P2RX3, IL18R1, PID1, SYTL5, CD320, HUNK, TMC2, CCL2, CUL1, ROCK1, DDX41, SMO, PFKFB2, OSTN, PRICKLE1, ATP1B1, SMPD3, LMX1A, FGFR4, LIN7C, SNCA, KERA, PLD1, PNOC, OSR1, WNT6, OR51S1, TNFRSF11B, EPRS1, MAPK14, TAB3, C2CD4C, ACTN4, ATP5ME, CABP1, BAX, ELOC, STC1, NKX6-1, ATP6AP2, PLK1, IFT80, NUP58, PPARG, MRPS33, CD33, LACRT, PARP10, RBCK1, CD4, H3C2, CXCL2, PIBF1, EDNRA, OR7C1, CCR1, SLC22A5, HACL1, SLC3A2, ADCY4, POLR3H, GAPT, GFRA3, TRIM34, TNFSF4, DBNDD2, TRIM6, TLE4, LEO1, ATF6, PDCD11, RAD23B, NFRKB, PSRC1, PDE7A, MTHFD1, KCNN1, PRKAA2, LAMA2, RRAGD, OR10A5, ALDH1A2, ADGRD1, BIN1, CHPT1, SNTG1, HCLS1, CCDC80, ARFGEF2, RHOQ, FMN1, DMRTC1, OPRD1, CTR9, PTPN6, FGFR1, ELAPOR1, DRD5, ADAM21, PTCHD1, MAD2L1, USP33, AQP2, STK4, HRH1, TNNC1, HIP1, ABCG1, CCNB1, C1QTNF3, GOLT1B, DHCR24, MYH6, MAGI2, PPAT, FEZF2, TAF6, METTL3, ERN1, RPS11, UBAC2, PPP5C, BHMT2
Column: pone.0200003.s006.txt--Unnamed_354

Genes (465): RAB11FIP2, SMAD9, VMA22, SKP1, VAC14, SEMA4C, SLC12A5, EPCAM, NDUFA5, PDE6A, DDX24, MICOS13, DCAKD, CNOT7, SP110, NFKBIL1, GABRD, HLX, PTEN, GPR55, SYNGAP1, TRIM31, TYK2, BLMH, TUBA4B, HTR2B, EGFR, NUP62, CLASP1, SNX19, HYAL2, PTPN11, SPPL3, PYCARD, PLCL1, NME5, SOCS5, NLRP12, PELI1, FGF2, PCCB, NDUFAF7, POLR2I, NTN4, GK, MAPKAPK2, PRTN3, WNT7A, APOA1, PHKG1, PIK3C2A, XPO4, LILRB1, BACH1, FOXD2, RTN4RL2, SOX11, SOX9, SSC5D, RAPGEF3, ANK2, PRR5, CALCA, TBCC, RAMAC, CCL17, CYSLTR2, GAL3ST1, PCYT2, LSM14A, KRT16, MAN2A1, THBS1, RAB2B, SRM, SLITRK2, PRKCQ, CABP4, HAUS3, FGG, JAK2, ZNF683, CYBRD1, PPP1R15A, IFNG, FUOM, KCNMA1, SEMA6C, ATG5, CLEC4A, LAX1, ACAA2, FZD1, SLC1A1, ICA1, ADORA2B, DDIT3, PALMD, ARHGEF19, NLRP2B, CXCR3, CALM1, ERRFI1, CLIC6, SDHC, ZNF584, AIFM1, ABCA12, AARS1, MEF2D, OR2A42, MAGT1, HEPHL1, TNF, LAD1, SMPD2, PF4V1, SERPINA3, PSEN1, FFAR4, SLC6A19, NR1H4, PANK4, UGT3A2, BCCIP, SCN1A, ATG13, HDAC5, PSMD3, TSPYL5, KCNH2, NFYC, RUNDC1, NOD2, NAA15, FSTL3, TRIML2, ARSG, ITGA11, ANXA1, GGN, PUM2, ROBO1, BRCA2, ZPR1, EARS2, GNMT, PACSIN1, THY1, TFAP2A, OR8I2, SLC1A4, NAF1, MAP1S, PKP2, PDHX, OVOL2, AVPR1A, PTK2, REL, PGLYRP4, MERTK, DSCAML1, TMED2, DAB1, PICK1, DEFA1, SUPT6H, TUBB4A, KCNK9, ORC4, RET, GHRL, PPARG, PLCD4, RRP8, OPRL1, CACNG1, KIT, RPL38, TOP2B, NPTN, ARHGAP11B, CUL2, GLI3, ISLR, CALM2, IFT122, FREM1, PAGR1, ARF4, SEMA4D, MAGOH, VIP, NKX2-8, HSPE1, ACVR1, DUSP10, POU3F2, SULF2, FCN2, FBXO31, MYH6, RAB27A, PSMB7, OXTR, TDRD12, CFB, FLOT2, CTNNB1, TNR, CYP11B1, PCDHA10, MAPKAP1, INPP5D, NODAL, VEGFB, SPATA22, CA2, NUP42, CASP7, DDR2, SHOX2, SLC9A1, FLVCR1, RHOJ, DUSP22, OR2L13, BIRC2, ITGA2, TAF7, PDE2A, N4BP2, FGF20, CELSR1, EXOC8, TARBP2, CUL5, UBE2C, PLXNC1, PML, CHST1, PEX14, TGFB3, MME, VAX2, ACVR2B, MED1, POLG, CYP1B1, CDK18, RPS6KA2, P2RY2, NCOR2, DGKK, HRG, SGSM2, CHRNB2, CNIH3, ASPM, GORASP1, EFHD1, GFRA4, SYTL2, CHST15, NCAN, KIRREL1, IFT140, MYO15A, TCEANC, KLK8, EDA, C5AR2, GLRA2, CHCHD10, SOHLH1, PLXND1, CKAP2, SLC11A1, APOE, CARNS1, NAGLU, SNX30, CACNA1G, SKIC8, LAMTOR2, IRX1, SYT5, JPH4, KIF22, NEUROD1, DRD5, AKAP12, MMP23B, PITX3, RANBP1, WDR46, PHOSPHO2, SLC27A5, SPHK2, SNX33, SERINC3, RNF6, PDE4B, KIF3B, PDXK, MACROH2A1, SIRT1, ITGAX, HTRA1, RPL28, YTHDC2, CXCL3, THRAP3, GNAT1, NDUFA8, FZD7, AHNAK, KIR3DS1, NSD2, EPHA3, UBA6, SBDS, GAMT, CACNA2D2, ADAMTS18, PPT1, CEBPB, LAMC1, SOCS4, SMAD3, SMYD3, HDAC4, NTF3, NT5C2, SLC9A6, PPFIA2, SMARCD3, SRI, PDE9A, PPP1CC, EIF2B5, HDAC3, NFATC2, NMRK2, ID1, PEX5, ACTN3, ATP1A3, TREM1, RPL21, H2AC15, OR4F17, HMGA1, MAP1LC3B, RRM1, GMPS, TAS2R19, PSME3, SRC, SATB2, LRRK2, PIGX, OSBPL7, ANO2, KIF2C, NEU4, UBE2L3, KRAS, UBQLN1, FKTN, ARHGAP4, CTC1, SLITRK4, LRRN3, IQGAP1, PPP3CA, AKIRIN2, TPST2, CDKL1, POM121C, PYDC1, IL22, CNOT9, MCCC2, SLC13A3, CDK2, WNT9A, RPS13, SACK1D, TCAF2, IRAK1, ANXA9, ROS1, RASGRP1, CETN1, ASCL1, LIG1, NCALD, TCF3, SHANK2, MNAT1, NLRP3, FRS2, TMEM38B, CATSPERD, GABBR1, GNAT3, XCL2, PALM, AKR1B1, DLG1, MORC3, CYP2U1, GLS, PDGFB, KSR2, DDB2, FUNDC1, DIO2, ANKRD1, ATP6V1F, RPS18, RPS2, AGPAT2, ALPG, LNX2, BET1, PRPF38B, COL4A3, ACTR3C, TRPM5, PTPN3, STK11, RAB21, IFIT1, ROBO2, LAMP3, ARHGAP11A, OR3A3, OR9A2, VPS11, RNASEH2A, PROX1, PODXL, GABRA1, IRF1, AATF, SOD1, DLX6, ID3, SLC17A7, LCK, SPG21, FGFBP1, TGFBR1, TYW5, CTCFL, STARD7, APIP, CD6, CXCL8, BAIAP2, TRIM49D2, USP18
Column: pone.0200003.s006.txt--Unnamed_355

Genes (473): OSBPL7, MAPK8IP2, GREM1, CHORDC1, FDXACB1, DEPTOR, ELF1, SPARC, CCL1, IGF1, FKBP9, ERRFI1, CDK5R1, DDX5, RPH3AL, OPHN1, OR14A16, NEK8, APEX1, ATG3, GFAP, SCG5, CERS5, MAP2K1, ARF4, AKR1C3, MACROH2A1, MAG, PCDHGA3, LBH, FMN2, WDTC1, MCRS1, POFUT3, SLC26A6, WFIKKN2, H4C3, CLEC4G, PSMD1, CCN4, WNK3, FLOT1, PLA2G1B, NEURL1, EPC1, IFNAR2, SAA1, NNT, SLC10A2, VLDLR, AJUBA, OR52B4, ULK1, TNFRSF11A, SGCD, CAV2, NME8, CRK, TYW2, NOC4L, ASXL1, FGR, GCG, IL1A, VPS28, EFNB3, ETF1, IKBKB, CD247, DCUN1D3, RUFY3, TMEM184A, OR10D3, PDX1, ASH2L, GREM2, OTX2, GPHRB, EMP2, PAFAH1B1, TANK, CAMSAP3, CLC, DNAAF19, NADK2, C20orf173, ISY1, MSTN, SFTPA1, SPART, SPEF2, DLGAP3, OGG1, ARRDC3, TNFRSF6B, BMPR1B, PCK1, SQLE, ABCB6, CD274, SLC6A9, IRF5, NR1H3, FZD5, PTK2B, TNPO1, COX5A, CAV1, SH3GLB1, LAT, DCTN2, USP8, ESR2, PDE6H, PKIA, MYC, RPL35A, CLN8, DDX1, IMPDH2, PDK4, CTSB, SCN3B, ITGB3, ITCH, USP17L2, NFS1, IRAK2, MYF5, ATF5, IFNA8, PLP2, CD1D, TNF, G6PC1, B2M, ACTR2, GLI2, RFWD3, ZNF655, PRAMEF22, NPM1, KDM5A, POLR2M, PSMA2, RALA, PCCA, IL13, ID2, TNFSF11, ASB4, SOX2, MYO3A, CEP164, PLK3, CACNG3, ERBB4, BMP7, PDGFA, IL12A, OR11H2, ACAN, NUP188, STC1, SPHK1, ZNF268, CETN2, SRGAP2C, RAB8A, ATF1, CAMK2D, ALDH3B2, FBXO31, FZD8, LIN28B, PAK4, MOCS3, CALR, TESK2, FAM170B, ATP6V0A2, ADCYAP1, PRKG2, ACTR10, CEMIP, PRSS27, ILF3, ZNF217, JUN, RARG, HLA-G, TLR6, TIMP2, CCNC, FBXW4, AKAP1, NPHS1, SDCCAG8, MYO18A, HPRT1, RAB5A, TIPARP, KCNH1, B3GLCT, CPT1A, PTPN7, IDH2, NAP1L2, RIDA, KPNA6, BTK, GRK4, LRP5, DLG1, KCNA3, KRTAP9-2, LRP6, VPS4B, PFKFB1, MRPS26, RELN, CDK5RAP1, TIPIN, DDX41, CIB1, UBE2J1, PMF1, PPP1R2, OR6N1, DHPS, MCM10, GATA1, KIF3A, PJA1, PGAP2, CDK12, PLA2G3, HLA-DPA1, RIGI, MIS18A, SLC26A11, OR2B6, APLP1, F2, SHC2, TIMM9, OPRL1, KCNC1, EXPH5, OXCT1, MORF4L1, PFN4, PLEKHG6, KIF24, BBS7, LATS1, SLC6A20, BTG1, PDZK1, OR2B11, RAD54B, RAC2, MIB1, PAM, SYK, PSMD12, KCNJ2, H2BC17, VIL1, TNFAIP8, CAT, CSNK1D, SPA17, PTGS1, TRIAP1, USP36, PPP3CA, SFRP2, LTBR, FGF23, POLB, LHX2, WASF3, CAMK2B, ABCF1, WNT9A, SNAI1, IL17F, TRIB1, SEMA6D, EPPIN, EDNRA, APOC3, PACSIN1, DMRTC2, F7, ANXA6, RPS6KA4, ETV4, ERBB3, ATP5F1A, BRK1, DLX4, SORBS2, FPGS, MXI1, CCNY, SLC10A7, SLC66A3, CLOCK, ERCC2, NUP85, CXCR4, SUMO1, CEACAM1, TMED10, RRAGC, PGLYRP2, TP53, TRIM68, VASN, SMAD3, OVOL2, GBA1, ATP4A, PLXNA3, NCOA3, SPI1, STXBP3, OSBP, TDG, DEFA5, AAR2, PIAS4, ROM1, BBS2, NPFFR2, XCL1, BBS4, COX4I1, CAMKK1, PLCL2, SNAI2, BFAR, KPNA5, DSG4, MCM7, B3GAT2, CDK9, GCHFR, HDAC2, SEMA7A, KIF23, WNT3A, RAB4A, JHY, WNT7B, GALNS, FLNA, MXRA8, EPHB2, AGXT, ARFIP1, LARS2, CSF2RA, TICAM2, POSTN, WNT7A, TAB2, GNG4, SMC5, CACNA1F, IFI16, ELAPOR1, NGFR, LILRA3, HRNR, SLC24A3, TUBB3, SERPINE1, ERO1A, TUBGCP2, TRPM4, PPP1R9A, CTTN, PRCC, TBL1XR1, ALDH8A1, NRG4, GATA6, BGN, C2CD4B, NUDT21, WFIKKN1, APOE, ASS1, TGFB2, FREM2, UPF2, COX8C, CAMK1D, PLCB1, MYBBP1A, CACNG1, SIRT1, CHRM1, NLGN3, APOA5, ANGPT4, JMJD1C, EEA1, BDNF, IL1R1, SLC40A1, FCER1A, UNC5D, DIS3L2, NECAB1, GPRC5B, LDB1, SPRY2, GUCY2D, MAP4K3, TOM1L1, CXCL5, SLC11A1, HIPK1, DPM2, SLC2A1, GRP, KIF21B, SLC5A11, NME1, ARFGEF3, NDUFA5, CACNA1G, SPOCK3, SLC9B1, FBXW7, RNF149, FCER1G, CD74, OR52I2, RIPK1, CDK2, WIPF3, OSBPL5, STAT3, NUP205, PCSK4, PPP2CA, KCNK10, ZYG11B, OR6Y1, MAEA, CHD7, TAOK2, CBX6, TMSB4Y, AHSG, FES, MSL1, NLRP2, CRIP2, ERBIN, SLC6A11, ADIPOR1, DPAGT1, VEGFC, FZD7, PRKCI, FGF13, RND2
Column: pone.0200003.s006.txt--Unnamed_356

Paper: PMC6049916 (part 90 of 145)
